Source: Rummagene, which extracts columns of genes from supplementary tables. Genes are given as human symbols even where the study used another organism, and not in the table's order.

Genes (30): IL4R COPE FAS NAMPT SLC7A5 INHBB LCP2 PLAUR CDKN2D BAIAP2 SOD2 SERPINA1 SAT1 NEDD9 TNFRSF1B HK2 ISG20 IFNGR2 ITGB2 GCH1 ITGB4 UBE2D3 GRPEL1 IDI1 TSPO GLA PPP1R15A BSG COL4A2 EIF2AK2
Column: 41598_2021_83110_MOESM6_ESM.xlsx-GSEA-hallmark-Unnamed_12
Caption: The CF patient demonstrated significant differences in expression for approximately 4670 genes (Supplementary Table **5**)  Supplementary Table 5

Genes (30): MMP9 BHLHE40 GATA1 ROCK1 BMP2 FES DAPP1 PIK3R5 STAT2 AP1G1 PDE4B PNRC1 MVP MAFF PPIF SULT1A1 SKIL PLAUR STAT1 HMGCS1 BST2 ALAS1 BAK1 GAA SLC6A6 IL18R1 SLC7A5 DDIT3 B4GALT1 SQSTM1
Column: 41598_2021_83110_MOESM6_ESM.xlsx-GSEA-hallmark-Unnamed_13
Caption: The CF patient demonstrated significant differences in expression for approximately 4670 genes (Supplementary Table **5**)  Supplementary Table 5

Genes (29): LAMP2 SBNO2 CLDN9 IFNGR1 TBK1 IL1B RARA IRF9 TNFAIP3 DOCK4 ATF3 ABCD1 ARFGAP3 GADD45B ARID4B SLC6A12 GNAI2 CTSD NFIL3 TNFAIP6 ACSL3 MAP3K8 NMI LDLR PLEK DGAT1 PPIF LYN DNAJA1
Column: 41598_2021_83110_MOESM6_ESM.xlsx-GSEA-hallmark-Unnamed_14
Caption: The CF patient demonstrated significant differences in expression for approximately 4670 genes (Supplementary Table **5**)  Supplementary Table 5

Genes (30): USP15 TNFRSF1B KLF4 HK2 B4GALT1 IL1R2 SLC35B2 GSN SLC2A3 BID GNAI3 IFI30 SERPING1 SELL IFNGR1 NIBAN1 RAB5A TGFB1 IFITM3 FOS CSF1 NFKBIB SMURF1 TAP1 FTL KIF1B FAS SAT1 INHBB IL15RA
Column: 41598_2021_83110_MOESM6_ESM.xlsx-GSEA-hallmark-Unnamed_15
Caption: The CF patient demonstrated significant differences in expression for approximately 4670 genes (Supplementary Table **5**)  Supplementary Table 5

Genes (28): KLF4 NINJ1 CISH IL12RB1 LAMP3 RAF1 SLA HSD3B7 LAMB3 TNFSF10 CHKA TGFB1 FCER1G TRAFD1 RAP1GAP BAK1 C1R CXCL1 IL1B NAPA CCRL2 B2M PLSCR1 HK2 TANK IFIT2 MARCKS IER3
Column: 41598_2021_83110_MOESM6_ESM.xlsx-GSEA-hallmark-Unnamed_16
Caption: The CF patient demonstrated significant differences in expression for approximately 4670 genes (Supplementary Table **5**)  Supplementary Table 5

Genes (29): IFNGR2 PLAUR LPIN2 PLSCR1 IFIH1 BCL6 FOS MAFF MKNK2 ISG20 AKT1 SPHK1 CD55 CPQ C3AR1 GADD45B UPP1 SFN IFITM1 SEMA3B BTG2 CD274 CD63 VEGFA WARS1 IRF7 HSD11B2 LMNB1 CD59
Column: 41598_2021_83110_MOESM6_ESM.xlsx-GSEA-hallmark-Unnamed_17
Caption: The CF patient demonstrated significant differences in expression for approximately 4670 genes (Supplementary Table **5**)  Supplementary Table 5

Genes (28): SELL CISH ITGB2 FBXO6 TLR2 RHOG STAT5A TNFAIP3 IGF2R GNAI3 CDK7 GALK1 CXCL8 GNB2 ACTN1 IL1B PLAU FOXO3 SDCBP RRAD LCP2 TAP1 NOTCH1 NXT1 GABARAPL1 SPHK1 RALBP1 GRB2
Column: 41598_2021_83110_MOESM6_ESM.xlsx-GSEA-hallmark-Unnamed_18
Caption: The CF patient demonstrated significant differences in expression for approximately 4670 genes (Supplementary Table **5**)  Supplementary Table 5

Genes (28): ITPK1 IFIT2 CFP IFITM3 SGK1 IL1B SEMA3C IFNGR2 MDK IGF1R PTPRE BASP1 BIK SYNGR2 LYN SOCS3 RAPGEF3 STAT2 PIM1 KPTN G0S2 CXCL16 TOP1 TNFRSF1B TALDO1 PSMB10 FURIN TNFAIP3
Column: 41598_2021_83110_MOESM6_ESM.xlsx-GSEA-hallmark-Unnamed_19
Caption: The CF patient demonstrated significant differences in expression for approximately 4670 genes (Supplementary Table **5**)  Supplementary Table 5

Genes (28): ELL2 IL18R1 HTRA2 MAPK13 TNFRSF1A ABHD2 GBP4 CXCL1 CD82 ARL8A BCL10 CRABP2 S100A11 COL7A1 IFIH1 NAMPT LYN NABP1 SOD2 TLR2 AFF1 TGFA MAFF SH2B2 WAS IL1R1 TRIB1 COL4A2
Column: 41598_2021_83110_MOESM6_ESM.xlsx-GSEA-hallmark-Unnamed_20
Caption: The CF patient demonstrated significant differences in expression for approximately 4670 genes (Supplementary Table **5**)  Supplementary Table 5

Genes (26): DNAJB9 ATF3 IRF1 ICAM1 CDA CSNK1D FAP RRP12 LDLR CBS KCNK5 LTC4S RIGI KLF6 F12 CD14 MVD ITGA7 IL13RA1 MXD1 RIPK2 RAF1 MBOAT2 MAFF PLSCR1 F2RL1
Column: 41598_2021_83110_MOESM6_ESM.xlsx-GSEA-hallmark-Unnamed_21
Caption: The CF patient demonstrated significant differences in expression for approximately 4670 genes (Supplementary Table **5**)  Supplementary Table 5

Genes (25): LRP10 KLF6 LSP1 ADAM17 ZMIZ1 ARHGDIA MSRB2 MAP2K3 ABI3BP TNFAIP2 SLC19A1 IL1R1 IER3 PLAUR RBCK1 AQP9 TAP1 PLEK SEMA3B PRKCD MYH10 PPP4R2 CD14 MDK LAP3
Column: 41598_2021_83110_MOESM6_ESM.xlsx-GSEA-hallmark-Unnamed_22
Caption: The CF patient demonstrated significant differences in expression for approximately 4670 genes (Supplementary Table **5**)  Supplementary Table 5

Genes (25): TNFAIP3 NARF WARS1 ETS2 QSOX1 NXT1 MAPK13 ANPEP RICTOR IRF7 SAT1 RHOF CASP4 PSMB9 TNFRSF9 CSF3R NFKBIA ARF1 CAMKK2 MTHFD2 ACSL1 ADAM8 CEBPB BAZ2A CSF1
Column: 41598_2021_83110_MOESM6_ESM.xlsx-GSEA-hallmark-Unnamed_23
Caption: The CF patient demonstrated significant differences in expression for approximately 4670 genes (Supplementary Table **5**)  Supplementary Table 5

Genes (26): ISG20 FSCN1 TNFSF10 STAT2 DSC2 B2M MAK SLC6A6 SOCS3 IL4R TIMP2 GPAT4 SIRT2 MPP1 GADD45G CCRL2 LOXL1 EHD1 GRK2 ADM ITPK1 JUNB TPST1 MAP3K11 FOS BTG2
Column: 41598_2021_83110_MOESM6_ESM.xlsx-GSEA-hallmark-Unnamed_24
Caption: The CF patient demonstrated significant differences in expression for approximately 4670 genes (Supplementary Table **5**)  Supplementary Table 5

Genes (25): ALDOA RALB ISG20 ETV5 MYO9B PIM1 IRF9 PPP1R15A PLAUR HDAC5 SRF ADIPOR1 BMP2 CHPF2 SPHK1 MAP3K8 ESRRA AFF1 CLDN9 INSIG1 GBP2 PDLIM4 EIF2AK2 ZFP36 CYP27A1
Column: 41598_2021_83110_MOESM6_ESM.xlsx-GSEA-hallmark-Unnamed_25
Caption: The CF patient demonstrated significant differences in expression for approximately 4670 genes (Supplementary Table **5**)  Supplementary Table 5

Genes (25): SOCS1 KCNH2 SKAP2 ICAM1 KLF4 MAP1S GADD45B IL1B ANGPT1 BST2 KCNK5 PTP4A3 PDCD4 MAPK14 LY96 PTPRE STEAP4 PNRC1 CYP17A1 SLC25A37 MKNK1 CASP4 WARS1 PYGL GCH1
Column: 41598_2021_83110_MOESM6_ESM.xlsx-GSEA-hallmark-Unnamed_26
Caption: The CF patient demonstrated significant differences in expression for approximately 4670 genes (Supplementary Table **5**)  Supplementary Table 5

Genes (22): BATF BHLHE40 PIM3 SLC16A3 YPEL5 DDAH2 PFKFB3 B2M PPIF RELA CDH4 SERPING1 ELOVL5 NMI NINJ1 DAPK2 FAS LCP1 PREX1 SVIL IFNGR2 HIF1A
Column: 41598_2021_83110_MOESM6_ESM.xlsx-GSEA-hallmark-Unnamed_27
Caption: The CF patient demonstrated significant differences in expression for approximately 4670 genes (Supplementary Table **5**)  Supplementary Table 5

Genes (22): CANT1 C1R LCP2 BACH1 TLR8 STAT1 SQOR NFIL3 CNN2 LDLR PTPN6 MYBPC3 UPB1 GNA15 MID1IP1 RNF19B IFITM3 SLC6A8 TAPBP GLA TLR2 VEGFA
Column: 41598_2021_83110_MOESM6_ESM.xlsx-GSEA-hallmark-Unnamed_28
Caption: The CF patient demonstrated significant differences in expression for approximately 4670 genes (Supplementary Table **5**)  Supplementary Table 5

Genes (22): TLR1 GBP4 IER5 SLC7A5 SLPI TKT DUSP1 MXD1 EDN1 GRB2 ARAP3 BSG SLC2A3 PINK1 TTC39A SIRPA SOD2 SEC14L1 CSF2RB HIF1A SERPINA1 KLF5
Column: 41598_2021_83110_MOESM6_ESM.xlsx-GSEA-hallmark-Unnamed_29
Caption: The CF patient demonstrated significant differences in expression for approximately 4670 genes (Supplementary Table **5**)  Supplementary Table 5

Genes (21): SQSTM1 LAT2 IFI30 STAT3 CHKA FOSL2 TAPBP TNNI2 KLF6 UPP1 WAS DENND5A IDI1 PPP1R15B KDM4B IRF7 IL18RAP S100A9 SLC22A1 SLC22A4 NFASC
Column: 41598_2021_83110_MOESM6_ESM.xlsx-GSEA-hallmark-Unnamed_30
Caption: The CF patient demonstrated significant differences in expression for approximately 4670 genes (Supplementary Table **5**)  Supplementary Table 5

Genes (19): SLC66A2 PDLIM7 BCL3 IFNGR1 IGF2R TNFRSF9 GRPEL1 TRAFD1 IL4R KAZN HMGCS1 PBX2 TNFSF10 DUSP2 DDIT3 CTSD MT2A LAPTM5 MCL1
Column: 41598_2021_83110_MOESM6_ESM.xlsx-GSEA-hallmark-Unnamed_31
Caption: The CF patient demonstrated significant differences in expression for approximately 4670 genes (Supplementary Table **5**)  Supplementary Table 5

Genes (18): RRAD TGFB1 MYH9 BTG2 CFLAR EIF2AK2 NLGN3 ACSL3 FPR1 SULT1A1 PTPN6 FURIN TIMP2 ISG20 ST6GALNAC2 PDCD1LG2 DCAF11 TBC1D30
Column: 41598_2021_83110_MOESM6_ESM.xlsx-GSEA-hallmark-Unnamed_32
Caption: The CF patient demonstrated significant differences in expression for approximately 4670 genes (Supplementary Table **5**)  Supplementary Table 5

Genes (18): SPHK1 RIT1 PSMB10 SNX10 CA12 MED13L IL12RB1 PLSCR1 CDADC1 BST2 DNAJA1 RAC2 DGAT1 HK2 FOXO3 PRKCD H4C3 PSME1
Column: 41598_2021_83110_MOESM6_ESM.xlsx-GSEA-hallmark-Unnamed_33
Caption: The CF patient demonstrated significant differences in expression for approximately 4670 genes (Supplementary Table **5**)  Supplementary Table 5

Genes (17): CIRSR NMI CISH BID PTPRE IMPA2 HLA-A IL1R2 ICAM5 UBE2L6 ALAS1 LAP3 GNAI2 P4HA2 ITGB4 UBE2D3 UGCG
Column: 41598_2021_83110_MOESM6_ESM.xlsx-GSEA-hallmark-Unnamed_34
Caption: The CF patient demonstrated significant differences in expression for approximately 4670 genes (Supplementary Table **5**)  Supplementary Table 5

Genes (15): GPR65 IGF1R TMEM164 BAK1 BAIAP2 SLC6A12 RELA LCP2 VASP ETF1 GAA CMPK2 DAPP1 PSMB9 SERPINA1
Column: 41598_2021_83110_MOESM6_ESM.xlsx-GSEA-hallmark-Unnamed_35
Caption: The CF patient demonstrated significant differences in expression for approximately 4670 genes (Supplementary Table **5**)  Supplementary Table 5

Genes (15): UNC119 INHBB ADAR SFN STAT2 S100A9 LDLR TBK1 HIF1A RARA TNFRSF1A CCNG2 MAPK8IP2 ZYX BATF
Column: 41598_2021_83110_MOESM6_ESM.xlsx-GSEA-hallmark-Unnamed_36
Caption: The CF patient demonstrated significant differences in expression for approximately 4670 genes (Supplementary Table **5**)  Supplementary Table 5

Genes (15): IFITM2 TAPBP AGO2 BCL10 IL13RA1 PDCD4 EDN1 LAMP2 NHERF4 NFKBIB PRDX5 MKNK2 GATA1 IRF9 SH3BP5
Column: 41598_2021_83110_MOESM6_ESM.xlsx-GSEA-hallmark-Unnamed_37
Caption: The CF patient demonstrated significant differences in expression for approximately 4670 genes (Supplementary Table **5**)  Supplementary Table 5

Genes (15): WARS1 USP15 CXCL1 GRINA IL10RB GSN NOTCH1 GALK1 ITGB2 IKBKG GAB2 SLA OGFR TNFSF10 SYNGR2
Column: 41598_2021_83110_MOESM6_ESM.xlsx-GSEA-hallmark-Unnamed_38
Caption: The CF patient demonstrated significant differences in expression for approximately 4670 genes (Supplementary Table **5**)  Supplementary Table 5

Genes (13): CFP NIBAN1 NEDD9 B2M LTBR FCER1G GABARAPL1 BATF2 MAFF HLA-F JMJD6 TGFA FPR1
Column: 41598_2021_83110_MOESM6_ESM.xlsx-GSEA-hallmark-Unnamed_39
Caption: The CF patient demonstrated significant differences in expression for approximately 4670 genes (Supplementary Table **5**)  Supplementary Table 5

Genes (13): RXRA SAMD9L SELL PLEK IFITM3 G6PD SHE COL4A2 ARRB2 MMP9 ROCK1 TYK2 NDST1
Column: 41598_2021_83110_MOESM6_ESM.xlsx-GSEA-hallmark-Unnamed_40
Caption: The CF patient demonstrated significant differences in expression for approximately 4670 genes (Supplementary Table **5**)  Supplementary Table 5

Genes (11): CEBPB TXNRD1 CDA GBP4 HYAL2 AKT1 CKAP4 IFI35 TSPO VDR LAMP3
Column: 41598_2021_83110_MOESM6_ESM.xlsx-GSEA-hallmark-Unnamed_41
Caption: The CF patient demonstrated significant differences in expression for approximately 4670 genes (Supplementary Table **5**)  Supplementary Table 5

Genes (11): SP110 EHD1 IGSF6 DOCK4 IFI30 BIK CDC34 PLK3 CORO1A IFITM1 GALM
Column: 41598_2021_83110_MOESM6_ESM.xlsx-GSEA-hallmark-Unnamed_42
Caption: The CF patient demonstrated significant differences in expression for approximately 4670 genes (Supplementary Table **5**)  Supplementary Table 5

Genes (10): PIK3R5 RAB1A TRAFD1 GLIPR2 IFIT3 TLR6 DNAJC3 MAP3K8 FGF13 CPQ
Column: 41598_2021_83110_MOESM6_ESM.xlsx-GSEA-hallmark-Unnamed_43
Caption: The CF patient demonstrated significant differences in expression for approximately 4670 genes (Supplementary Table **5**)  Supplementary Table 5

Genes (9): SPRED2 PARP14 BCL3 LYN CSK GNB2 SERTAD3 CREBBP ISG20
Column: 41598_2021_83110_MOESM6_ESM.xlsx-GSEA-hallmark-Unnamed_44
Caption: The CF patient demonstrated significant differences in expression for approximately 4670 genes (Supplementary Table **5**)  Supplementary Table 5

Genes (9): PSME1 RNF31 PAK1 EIF5A CD59 GNAI3 BMP2 HYCC2 OSGIN1
Column: 41598_2021_83110_MOESM6_ESM.xlsx-GSEA-hallmark-Unnamed_45
Caption: The CF patient demonstrated significant differences in expression for approximately 4670 genes (Supplementary Table **5**)  Supplementary Table 5

Genes (9): H1-2 DIABLO CR1 RAF1 UBE2L6 ELF4 PSME2 GADD45B PLAGL1
Column: 41598_2021_83110_MOESM6_ESM.xlsx-GSEA-hallmark-Unnamed_46
Caption: The CF patient demonstrated significant differences in expression for approximately 4670 genes (Supplementary Table **5**)  Supplementary Table 5

Genes (9): ADRA2B BHLHE40 BMF FGR IRAG2 CD55 TRIM21 CMPK2 BATF3
Column: 41598_2021_83110_MOESM6_ESM.xlsx-GSEA-hallmark-Unnamed_47
Caption: The CF patient demonstrated significant differences in expression for approximately 4670 genes (Supplementary Table **5**)  Supplementary Table 5

Genes (8): ADAR F5 NFKBIZ NFIL3 CXCR3 RHOG TRIM25 FBXW7
Column: 41598_2021_83110_MOESM6_ESM.xlsx-GSEA-hallmark-Unnamed_48
Caption: The CF patient demonstrated significant differences in expression for approximately 4670 genes (Supplementary Table **5**)  Supplementary Table 5

Genes (8): ST3GAL4 RAB40C HELZ2 TNFRSF1B HLA-E GCA SLC2A3 IFITM2
Column: 41598_2021_83110_MOESM6_ESM.xlsx-GSEA-hallmark-Unnamed_49
Caption: The CF patient demonstrated significant differences in expression for approximately 4670 genes (Supplementary Table **5**)  Supplementary Table 5

Genes (8): RALGDS IL18R1 OASL HSPA1A DENND5A TNFRSF4 NCF4 OGFR
Column: 41598_2021_83110_MOESM6_ESM.xlsx-GSEA-hallmark-Unnamed_50
Caption: The CF patient demonstrated significant differences in expression for approximately 4670 genes (Supplementary Table **5**)  Supplementary Table 5

Genes (8): WLS EPSTI1 BATF2 ATF3 ABHD4 CD14 SRGN ITGAM
Column: 41598_2021_83110_MOESM6_ESM.xlsx-GSEA-hallmark-Unnamed_51
Caption: The CF patient demonstrated significant differences in expression for approximately 4670 genes (Supplementary Table **5**)  Supplementary Table 5

Genes (8): IL33R CD46 IER3 IL1R1 SAMD9L ISG15 ZFP36L1 CCL19
Column: 41598_2021_83110_MOESM6_ESM.xlsx-GSEA-hallmark-Unnamed_52
Caption: The CF patient demonstrated significant differences in expression for approximately 4670 genes (Supplementary Table **5**)  Supplementary Table 5

Genes (8): SPI1 SAT1 CSF3R RHBDF2 SIRT6 MAPKAPK2 GBP2 IFI35
Column: 41598_2021_83110_MOESM6_ESM.xlsx-GSEA-hallmark-Unnamed_53
Caption: The CF patient demonstrated significant differences in expression for approximately 4670 genes (Supplementary Table **5**)  Supplementary Table 5

Genes (8): FOS DRC1 HLA-C TAP2 MSRB1 SP110 CCNK TLR1
Column: 41598_2021_83110_MOESM6_ESM.xlsx-GSEA-hallmark-Unnamed_54
Caption: The CF patient demonstrated significant differences in expression for approximately 4670 genes (Supplementary Table **5**)  Supplementary Table 5

Genes (7): PPP4C IL18RAP PPP1R15A NUB1 IFIT3 TNFRSF8 UBE2D1
Column: 41598_2021_83110_MOESM6_ESM.xlsx-GSEA-hallmark-Unnamed_55
Caption: The CF patient demonstrated significant differences in expression for approximately 4670 genes (Supplementary Table **5**)  Supplementary Table 5

Genes (6): CD82 TMEM140 PARP14 S100A12 KLF4 CD7
Column: 41598_2021_83110_MOESM6_ESM.xlsx-GSEA-hallmark-Unnamed_56
Caption: The CF patient demonstrated significant differences in expression for approximately 4670 genes (Supplementary Table **5**)  Supplementary Table 5

Genes (5): GNA15 PARP9 NINJ1 RNF31 VCPIP1
Column: 41598_2021_83110_MOESM6_ESM.xlsx-GSEA-hallmark-Unnamed_57
Caption: The CF patient demonstrated significant differences in expression for approximately 4670 genes (Supplementary Table **5**)  Supplementary Table 5

Genes (8): LRRK2 FCER1G ADAM8 CYBA C5AR1 FPR2 PYCARD BSG
Column: 41598_2021_83110_MOESM6_ESM.xlsx-GSEA-GO-Unnamed_7
Caption: The CF patient demonstrated significant differences in expression for approximately 4670 genes (Supplementary Table **5**)  Supplementary Table 5

Genes (10): C5AR1 PYCARD MAPK3 TLR2 SLC11A1 CD14 PRKCD SORL1 TLR6 IL1B
Column: 41598_2021_83110_MOESM6_ESM.xlsx-GSEA-GO-Unnamed_8
Caption: The CF patient demonstrated significant differences in expression for approximately 4670 genes (Supplementary Table **5**)  Supplementary Table 5

Genes (11): SLC11A1 HSPA1A FPR2 CYBA TLR2 TGFB1 C5AR1 LRRK2 PRKCD CD14 IL1B
Column: 41598_2021_83110_MOESM6_ESM.xlsx-GSEA-GO-Unnamed_9
Caption: The CF patient demonstrated significant differences in expression for approximately 4670 genes (Supplementary Table **5**)  Supplementary Table 5

Genes (17): CYBA ADAM8 PLAUR TLR2 FCER1G CD55 CD14 CEACAM1 F2RL1 HSPA1A HYAL2 SORL1 IL1B TLR6 LYN MAPK3 FZD5
Column: 41598_2021_83110_MOESM6_ESM.xlsx-GSEA-GO-Unnamed_10
Caption: The CF patient demonstrated significant differences in expression for approximately 4670 genes (Supplementary Table **5**)  Supplementary Table 5

Genes (18): SIRPA HSPA1A IGF2R PTPN6 CCL3 FPR2 F2RL1 LRRK2 PYCARD CD14 TGFB1 TLR4 S100A9 PRKCD ITGB2 LYN CYBA TLR2
Column: 41598_2021_83110_MOESM6_ESM.xlsx-GSEA-GO-Unnamed_11
Caption: The CF patient demonstrated significant differences in expression for approximately 4670 genes (Supplementary Table **5**)  Supplementary Table 5

Genes (19): CD14 BSG SORL1 CEACAM1 FPR1 HLA-E TLR2 F2RL1 ITGB2 NOD2 IL1B ADAM8 LYN PTPN6 RAF1 PTAFR ITGAM HYAL2 TLR6
Column: 41598_2021_83110_MOESM6_ESM.xlsx-GSEA-GO-Unnamed_12
Caption: The CF patient demonstrated significant differences in expression for approximately 4670 genes (Supplementary Table **5**)  Supplementary Table 5

Genes (20): LILRB2 ITGAM SLC11A1 HCK F2RL1 ADAM8 S100A9 SORL1 RIPK2 PLAUR PRKCD CD14 B2M CEACAM1 TREX1 LYN NOD2 TLR4 TLR2 PYCARD
Column: 41598_2021_83110_MOESM6_ESM.xlsx-GSEA-GO-Unnamed_13
Caption: The CF patient demonstrated significant differences in expression for approximately 4670 genes (Supplementary Table **5**)  Supplementary Table 5

Genes (17): C3AR1 ADAM8 F2RL1 CD14 PTAFR IL18RAP TLR6 CEACAM1 SLC11A1 FGR PYCARD HSPA1A RIPK2 RAF1 LYN FPR2 ITGB2
Column: 41598_2021_83110_MOESM6_ESM.xlsx-GSEA-GO-Unnamed_14
Caption: The CF patient demonstrated significant differences in expression for approximately 4670 genes (Supplementary Table **5**)  Supplementary Table 5

Genes (20): ITGAM TBK1 PYCARD FPR2 RAF1 F2RL1 TNFAIP3 TLR4 ITGB2 ADAM8 CEACAM1 LYN NOD2 PRKCD PTAFR GRN FPR1 S100A9 TGFB1 PTPN6
Column: 41598_2021_83110_MOESM6_ESM.xlsx-GSEA-GO-Unnamed_15
Caption: The CF patient demonstrated significant differences in expression for approximately 4670 genes (Supplementary Table **5**)  Supplementary Table 5

Genes (23): F2RL1 CCL19 TLR9 S100A9 GRB2 CD55 S100A8 NOD2 FPR1 ADAM8 PRKCD ZC3H12A CD46 TLR2 CEACAM1 TBK1 IL1B TNFAIP3 MAPK14 FPR2 PLAUR PYCARD PTAFR
Column: 41598_2021_83110_MOESM6_ESM.xlsx-GSEA-GO-Unnamed_16
Caption: The CF patient demonstrated significant differences in expression for approximately 4670 genes (Supplementary Table **5**)  Supplementary Table 5

Genes (26): NFAM1 TGFB1 HSPA1A BCL10 F2RL1 RELA BCL6 TGFA CD14 HCK SOCS1 PRKCD ZC3H12A RIPK2 SIRPA TNFAIP3 PLAUR CCL3 ADAM8 ARRB2 LYN FPR2 TNFRSF1B IL1B SLC11A1 S100A8
Column: 41598_2021_83110_MOESM6_ESM.xlsx-GSEA-GO-Unnamed_17
Caption: The CF patient demonstrated significant differences in expression for approximately 4670 genes (Supplementary Table **5**)  Supplementary Table 5

Genes (25): C5AR1 NOTCH1 PTPN6 FPR2 F2RL1 FCGR1A FGR MAPK3 CCL3 BCL6 ICAM1 CYBA TYROBP S100A9 TGFA TGFB1 IL1R1 ITGB2 PELI1 P2RX1 ADAM8 RELA ARRB2 LRRK2 BST2
Column: 41598_2021_83110_MOESM6_ESM.xlsx-GSEA-GO-Unnamed_18
Caption: The CF patient demonstrated significant differences in expression for approximately 4670 genes (Supplementary Table **5**)  Supplementary Table 5

Genes (27): ANGPT1 IL1R1 BST2 CCL3 FCGR1A ADAM8 S100A8 GRN HSPA1A TLR6 ROCK1 RAB1A MAPK3 ITGB2 LILRB2 SIRPA HFE TGFB1 LRRK2 CCL19 TNFRSF1B CLEC7A EDN1 TRIB1 FGR TBK1 PELI1
Column: 41598_2021_83110_MOESM6_ESM.xlsx-GSEA-GO-Unnamed_19
Caption: The CF patient demonstrated significant differences in expression for approximately 4670 genes (Supplementary Table **5**)  Supplementary Table 5

Genes (27): TLR2 TNFAIP3 F2RL1 S100A9 PLCG2 CD58 TLR4 PTPN6 RAB1A VEGFA STXBP2 ADAM8 CR1 LYN NFE2L2 BST2 RAF1 MAPK3 TGFB1 HSPA1A PGLYRP1 MMP9 HYAL2 GHRL IGF2R ITGB2 PAK1
Column: 41598_2021_83110_MOESM6_ESM.xlsx-GSEA-GO-Unnamed_20
Caption: The CF patient demonstrated significant differences in expression for approximately 4670 genes (Supplementary Table **5**)  Supplementary Table 5

Genes (30): PTAFR ITGAM GHRL LYN S100A12 TNFRSF1B FES FFAR2 CLEC4D PTPN6 SREBF1 F2RL1 NOD2 SORL1 TLR6 AGPAT2 ADAM8 GRN TCIRG1 TICAM1 S100A9 PAK1 S100A8 ITGB2 PYCARD IKBKG B2M EDN1 RELA TLR9
Column: 41598_2021_83110_MOESM6_ESM.xlsx-GSEA-GO-Unnamed_21
Caption: The CF patient demonstrated significant differences in expression for approximately 4670 genes (Supplementary Table **5**)  Supplementary Table 5

Genes (26): PYCARD CCL3 MAPK3 PELI1 TLR4 HIP1 TLR6 HDAC5 TICAM1 S100A8 SELL RIPK2 ITGB2 S100A9 ITGAM IL1B LYN NOD2 HFE ADAM8 PGLYRP1 SOCS1 BCL10 EDN1 TNK2 FGR
Column: 41598_2021_83110_MOESM6_ESM.xlsx-GSEA-GO-Unnamed_22
Caption: The CF patient demonstrated significant differences in expression for approximately 4670 genes (Supplementary Table **5**)  Supplementary Table 5

Genes (28): ADAM8 BSG TLR9 CR1 TLR4 S100A8 B4GALT1 TLR2 CD58 F2RL1 NOD2 PRKCD CEACAM1 MAPK14 FPR2 RAF1 HLA-E NLRP6 TLR6 AKT1 LYN PGLYRP1 C5AR1 CCL19 LRRK2 MAPK3 RIPK2 MMP9
Column: 41598_2021_83110_MOESM6_ESM.xlsx-GSEA-GO-Unnamed_23
Caption: The CF patient demonstrated significant differences in expression for approximately 4670 genes (Supplementary Table **5**)  Supplementary Table 5

Genes (28): FPR2 BST2 GRN SOCS1 TLR6 MAPK14 HYAL2 ITGB2 FPR1 TLR4 CD14 NOD2 GRB2 PGLYRP1 TNFAIP3 TGFB1 VEGFA TLR9 P2RX1 LYN RIPK2 MAP3K3 MAPKAPK2 TBK1 ADAM8 FGR F2RL1 ATP6V0C
Column: 41598_2021_83110_MOESM6_ESM.xlsx-GSEA-GO-Unnamed_24
Caption: The CF patient demonstrated significant differences in expression for approximately 4670 genes (Supplementary Table **5**)  Supplementary Table 5

Genes (33): MAPKAPK2 LRRK2 PPM1F TGFB1 CYBA ARRB2 SIRT2 GRN F2RL1 LYN GRB2 PYCARD CCL3 BMP2 PLSCR1 RIPK2 ITGB2 TLR9 FPR2 TLR2 PTPRN2 S100A12 CCL19 TBK1 PRKD2 TNFAIP3 TREX1 HCK CEACAM1 TICAM1 CR1 FGR SOCS1
Column: 41598_2021_83110_MOESM6_ESM.xlsx-GSEA-GO-Unnamed_25
Caption: The CF patient demonstrated significant differences in expression for approximately 4670 genes (Supplementary Table **5**)  Supplementary Table 5

Genes (34): CLEC4D ADAM8 TNFAIP3 GHRL TLR8 RAF1 FPR2 SIRT2 HLA-F RELA SORL1 MAPK3 PRKCD SIRPA CR1 PYCARD PRKD2 HSPA1A TLR4 ZC3H12A SOCS3 CYBA ICAM1 GRN PAK1 SEMA4D RAC2 BST1 S100A12 ITGAM TBK1 FLOT1 MAPKAPK2 BAIAP2
Column: 41598_2021_83110_MOESM6_ESM.xlsx-GSEA-GO-Unnamed_26
Caption: The CF patient demonstrated significant differences in expression for approximately 4670 genes (Supplementary Table **5**)  Supplementary Table 5

Genes (36): AIM2 IRAK2 MAPK3 IL27 HLA-F TLR6 ZC3H12A CLEC4D IKBKG GDF15 EDN1 F2RL1 MAPK14 IL18RAP PARP14 TMF1 PAK1 FGR LYN SPRED2 TICAM1 ADAM8 BCL10 PSME2 SERPING1 ITGAM PRKD2 IL1B CD55 GRN TRIM6 S100A8 RELA NFAM1 PTPN6 CR1
Column: 41598_2021_83110_MOESM6_ESM.xlsx-GSEA-GO-Unnamed_27
Caption: The CF patient demonstrated significant differences in expression for approximately 4670 genes (Supplementary Table **5**)  Supplementary Table 5

Genes (33): CLEC4D CR1 PSME1 TICAM1 IRAK2 ARRB2 TBK1 TLR9 TGFB1 FGR FPR2 IKBKG TLR8 BCL10 NOTCH1 CLEC7A SFRP2 NOD2 GBP1 HLA-E CCL3 RELA SELENOK ADAM8 TYROBP SERPING1 CD55 S100A9 B2M LYN TNIP1 ANGPT1 GRN
Column: 41598_2021_83110_MOESM6_ESM.xlsx-GSEA-GO-Unnamed_28
Caption: The CF patient demonstrated significant differences in expression for approximately 4670 genes (Supplementary Table **5**)  Supplementary Table 5

Genes (36): FCER1G CLEC4D VAV1 ANXA3 MMP9 TLR4 SIRPA CD177 TLR6 GNAI2 IFNGR1 NOD2 ROCK1 SOCS3 TYROBP CD55 FGR F2RL1 NLRP6 S100A8 HSPA1A GRN HLA-E RIGI RPS6KA5 ICAM1 PTAFR TNFRSF1B FBXW7 ADAM17 ARRB2 MAPKAPK2 FLOT1 CCL19 IKBKG IL1B
Column: 41598_2021_83110_MOESM6_ESM.xlsx-GSEA-GO-Unnamed_29
Caption: The CF patient demonstrated significant differences in expression for approximately 4670 genes (Supplementary Table **5**)  Supplementary Table 5

Genes (35): PARP14 ITGB2 TNFRSF1B PTPN6 TNFAIP3 RHOG CD177 TLR4 FLOT1 NCF1 CR1 RIGI NFKBIA VEGFA PELI1 ADAR CD55 IL33R NEDD9 RAF1 RIPK2 ZC3H12A TLR9 BST1 PGLYRP1 TYROBP PAK1 ADAM17 GRN C5AR1 ANGPT1 SIRPB1 SERPING1 FZD5 GHRL
Column: 41598_2021_83110_MOESM6_ESM.xlsx-GSEA-GO-Unnamed_30
Caption: The CF patient demonstrated significant differences in expression for approximately 4670 genes (Supplementary Table **5**)  Supplementary Table 5

Genes (38): HCK BST2 NLRC5 NOD2 CSF1 TNFRSF1B PIK3CD GLIPR2 DENND1A MAPKAPK2 NOTCH1 EDN1 C5AR1 SIRPB1 TLR4 VAV1 GHRL TREX1 IKBKG SLC11A1 TYROBP CLEC4D TNIP1 KLF4 CD59 TGFB1 FLOT1 MAPK3 PPM1F FGR PAK1 DYSF CD177 ITGAM MAPK14 AIM2 BCL10 SYAP1
Column: 41598_2021_83110_MOESM6_ESM.xlsx-GSEA-GO-Unnamed_31
Caption: The CF patient demonstrated significant differences in expression for approximately 4670 genes (Supplementary Table **5**)  Supplementary Table 5

Genes (38): FLOT1 ARRB2 MMP9 S100A12 DDX3X PAK1 GRN SIRPB1 ITGAM PTAFR BCL6 TNFAIP3 INPP5K NLRP6 HFE NOTCH1 VEGFA SH3BP5 BCL10 RELA TREX1 PRKCD TRIM6 STAT1 EDN1 CD177 PYCARD RIGI IL12RB1 IRAK2 F2RL1 C5AR1 LYN RIPK2 GSN CD55 LILRA5 TNFRSF14
Column: 41598_2021_83110_MOESM6_ESM.xlsx-GSEA-GO-Unnamed_32
Caption: The CF patient demonstrated significant differences in expression for approximately 4670 genes (Supplementary Table **5**)  Supplementary Table 5

Genes (41): ARRB2 SIRPB1 IKBKG PELI1 CCL3 AKT1 IL4R RAF1 LILRB2 CREB3 IL1R1 HLA-E PAK1 TLR1 FLOT2 C3AR1 FPR1 TLR8 GNAI3 S100A12 RPS6KA5 FLOT1 PRKCD SPAG9 TICAM1 TGFB1 MDK ADAR ADAM17 MAPK14 DDX3X TYROBP DNAJC3 IL12RB1 HLA-F HSPA1A RELB SEMA7A ADAM8 C5AR1 FCGR2A
Column: 41598_2021_83110_MOESM6_ESM.xlsx-GSEA-GO-Unnamed_33
Caption: The CF patient demonstrated significant differences in expression for approximately 4670 genes (Supplementary Table **5**)  Supplementary Table 5

Genes (39): DAPK2 B2M RAB3A TYROBP ITGAM LRRK2 FPR1 NMI CCL3 SPHK1 PLAUR NFE2L2 GPSM3 DDX3X LILRB2 C5AR1 NFKBIA CCL19 MAPK14 HYAL2 AP1G1 GRN MAPKAPK2 MAPK3 FPR2 TLR4 PSMB10 EP300 F2RL1 TREX1 CD177 ITGB2 ITGA1 IRF7 IFNL1 TICAM1 LILRA2 HLA-F TLR8
Column: 41598_2021_83110_MOESM6_ESM.xlsx-GSEA-GO-Unnamed_34
Caption: The CF patient demonstrated significant differences in expression for approximately 4670 genes (Supplementary Table **5**)  Supplementary Table 5

Genes (36): TNFRSF1A FPR1 PAK1 LILRB2 FBXW7 TNFAIP6 HFE BST1 BCL10 SIRPA ZC3H12A SPHK1 SIRPB1 CSF1 IRF7 ARFGAP3 IL18RAP MAPK3 GNAI2 IRAK2 ING2 PLK3 RIPK2 TLR6 LYN HSPA1A AP1G1 SORL1 CCL3 PTAFR HCK PARP9 C3AR1 TICAM1 CLEC7A PSMB9
Column: 41598_2021_83110_MOESM6_ESM.xlsx-GSEA-GO-Unnamed_35
Caption: The CF patient demonstrated significant differences in expression for approximately 4670 genes (Supplementary Table **5**)  Supplementary Table 5

Genes (38): PSMB3 MAPK14 NOD2 NOTCH1 BCL10 CLEC7A S100A8 HCK CCL19 S100A9 PYCARD C5AR1 TBK1 FPR1 PRKD2 SORT1 GRN FBXW7 TNFRSF1B TLR9 CXCL8 HSPA1A GHRL DNAJA1 IL18RAP SLC11A1 DDX3X EIF2AK2 BST1 MAPK3 IL33R PAK1 AKT1 C3AR1 CXCL1 TICAM1 TGFB1 DYSF
Column: 41598_2021_83110_MOESM6_ESM.xlsx-GSEA-GO-Unnamed_36
Caption: The CF patient demonstrated significant differences in expression for approximately 4670 genes (Supplementary Table **5**)  Supplementary Table 5

Genes (41): CHGA HLA-F PARP9 IL18RAP HIP1 TGFB1 IFNGR1 P2RX1 TLR4 BAD LILRB2 INHBB LDLR CR1 IL12RB1 CEACAM1 ITGB2 DNAJA1 NOD2 S100A9 LRRK2 BST1 IL1B MAP3K3 CYBA OSM NLRP6 APC2 PTPN6 DDX3X TYROBP SERPING1 MAPKAPK2 VAV1 F2RL1 NFAM1 MAPK14 PTAFR C3AR1 PAK1 RIPK2
Column: 41598_2021_83110_MOESM6_ESM.xlsx-GSEA-GO-Unnamed_37
Caption: The CF patient demonstrated significant differences in expression for approximately 4670 genes (Supplementary Table **5**)  Supplementary Table 5

Genes (37): TLR6 RAB1A TICAM1 MAPK14 LILRB3 MAPKAPK2 CORO1A PDE2A SERPING1 S100A12 DDX3X CR1 NOD2 MAP2K3 PIK3CD ICAM1 PLCG2 AIM2 TNFRSF1B HIF1A NFAM1 ANXA3 SLC11A1 CCL3 TGFB1 PLSCR1 ITGAM VAV1 RPS6KA5 EIF2AK2 ARRB2 ZC3H12A GRB2 PDCD4 HSPA1A C3AR1 FLOT1
Column: 41598_2021_83110_MOESM6_ESM.xlsx-GSEA-GO-Unnamed_38
Caption: The CF patient demonstrated significant differences in expression for approximately 4670 genes (Supplementary Table **5**)  Supplementary Table 5

Genes (40): CD55 INHBB RAF1 CYBA ANGPT1 BMP2 PIK3AP1 TNFAIP3 IL4R UNC13D ARRB2 CSK TYROBP TBK1 IL1R2 B4GALT1 TICAM1 PDCD4 F2RL1 CHGA RAC2 FPR2 LILRB3 RELA P2RX1 SIRPA DOCK4 FES GSN FCER1G IL27 PTAFR CCL19 TREX1 NFAM1 TGFB1 TLR9 TRIM6 HLA-E FGR
Column: 41598_2021_83110_MOESM6_ESM.xlsx-GSEA-GO-Unnamed_39
Caption: The CF patient demonstrated significant differences in expression for approximately 4670 genes (Supplementary Table **5**)  Supplementary Table 5

Paper: PMC7895922 (part 2 of 6)
